Paper: PMC6582231
Gene lists read by software from the paper's tables and supplementary files (Rummagene). Names were converted to human gene symbols, whatever the organism studied; row order is not kept.

Column: Data_Sheet_2.xlsx-Supplementary_Table_4-Unnamed_2
Caption: was conducted within each cohort. QC summaries for each individual cohort are provided in **Supplementary Table 1**  Click here for additional data file
Genes (29): ACADVL ASGR2 CCDC170 CDC42 DCDC1 DNAJC24 ECE1 EIF4G3 ELP4 FBXO39 GSTO2 HEATR3 HIPK3 MGAT3 MIEF1 MTRF1L NEURL1 PHRF1 QSER1 RAP1GAP RCN1 STN1 SYNE1 TAB1 TAF5 TCP11L1 USP48 WNT4 YBX2

Column: fgene-10-00511.nxml--Gene
Caption: male-specific tissues to identify associations between GPGE and uterine fibroid risk (Figure 5 and **Table 3**)  Summary of genetically predicted gene expression and fibroids risk in 42 GTEx tissuesLUZP1OBFC1C1orf234NUDT13MAPKBP1DNAJC9HEATR3CDC42FAM149B1PLA2G4BJMJD7
Genes (11): CDC42 DNAJC9 FAM149B1 HEATR3 JMJD7 LUZP1 MAPKBP1 NUDT13 PLA2G4B STN1 TEX46
